Paper: PMC11287856
Gene lists read by software from the paper's tables and supplementary files (Rummagene). Names were converted to human gene symbols, whatever the organism studied; row order is not kept.

Column: 12889_2024_19550_MOESM2_ESM.docx-1-SECTION_C_DEPRESSION_ANXIETY_AND_STRESS_SCALE
Genes (12): BBS9 C12orf57 C2 C3 C4A C5 C6 C7 C9 PLAC8 SUPT20H TBL1XR1
